Paper: PMC9555279
Source: Rummagene, which extracts columns of genes from supplementary tables. Genes are given as human symbols even where the study used another organism, and not in the table's order.

Column: Table_1.docx-0-Gene
Caption: Click here for additional data file
Genes (53): TP53RK, PLCE1, WDR73, NPHS2, DLC1, COL4A5, ARHGAP24, SMARCAL1, LAGE3, ANLN, TRPC6, LAMB2, PAX2, NUP107, SGPL1, LMX1B, TRIM8, SCARB2, KANK4, EMP2, XPO5, OSGEP, WDR4, FAT1, PTPRO, MYO1E, ARHGDIA, LYZ, MAFB, KANK2, DGKE, FAN1, NPHS1, INF2, COQ2, NUP85, FN1, PDSS2, TBC1D8B, MAGI2, WT1, CD2AP, TTR, KANK1, NUP205, COL4A4, CRB2, COQ6, NUP93, TTC21B, NUP133, COL4A3, ITGA3
